Gene lists read by software from the paper's tables and supplementary files (Rummagene). Names were converted to human gene symbols, whatever the organism studied; row order is not kept.

Genes (10): ALOX15 DUOX2 IDO1 IFNG IL1B LCN2 NOS2 PTGS2 SLC7A11 SOCS1
Column: 41598_2025_Article_21703.nxml-Table_1-MCC; 41598_2025_Article_21703.nxml-Table_1-MNC; 41598_2025_Article_21703.nxml-Table_1-Degree; 41598_2025_Article_21703.nxml-Table_1-EPC; 41598_2025_Article_21703.nxml-Table_1-Closeness

Paper: PMC12572310
